Source: Rummagene, which extracts columns of genes from supplementary tables. Genes are given as human symbols even where the study used another organism, and not in the table's order.

Genes (5): C2, C3, C4A, F2, F3
Column: 41598_2020_Article_57921.nxml--Unnamed_0
Caption: variance has a good relationship with C1 (r = 0.896, p < 0.001) (Table **2**)  The Pearson correlation coefficient matrix among the four factor scores (F1, F2, F3, and F4) and the contents of the four peaks (C1, C2, C3, and C4) extracted from the curve of the standard deviation versus grain sizeC1C2C3C4F1F2F3F4

Paper: PMC6976605
